Paper: PMC6557555
Source: Rummagene, which extracts columns of genes from supplementary tables. Genes are given as human symbols even where the study used another organism, and not in the table's order.

Column: kepi-14-03-1582217.nxml--Unnamed_0
Caption: cattle, and many of those were associated with similar traits between human and cattle (**Table 1**)  The summary for 30 pleiotropic genes (harboring SNP with P < 1e-05 for at least two traits) with non-methylated promoters (nMeth-genes) in both human and cattleGeneACAD11ADCY5Birth_Weight (rs11719201; 6.40e-27)AFF1ANKS1AARID5BBCAS3BMI (rs8075273;1.98e-07);HEIGHT(rs2286530; 3.10e-13);WHR (rs7223966; 1.40e-07)CCDC85ASCR (11:38,711,041; 3.71e-05); Udder_depth (11: 38,764,147; 5.85e-07)CCSER1verbal_numerical_reasoning (rs372420824; 8.78e-06); Optic_disc_area (rs150782662; 2.41e-06)CHEK2DPYDFCHSD2FOLH1GNAQGPC5HERC1IGF2BP2ITPR2JMJD1CKIAA0907KLHL29MIB1NCAPGPCDH7PNPT1PTPRKRHPN2SNCAWNT7AZBTB7B
Genes (29): PNPT1, WNT7A, GNAQ, KHDC4, BCAS3, FCHSD2, HERC1, DPYD, IGF2BP2, ADCY5, CCDC85A, AFF1, ANKS1A, CHEK2, PTPRK, ACAD11, ARID5B, KLHL29, FOLH1, GPC5, ITPR2, ZBTB7B, JMJD1C, RHPN2, NCAPG, MIB1, PCDH7, CCSER1, SNCA
